Source: Rummagene, which extracts columns of genes from supplementary tables. Genes are given as human symbols even where the study used another organism, and not in the table's order.

Genes (17): STAT3 PRKAB2 FABP4 FTO CDKN1A VLDLR PNPLA2 CDKN1B LEPR LPL CCND2 GAPDH CCNG2 ADIPOR1 FAS CDK9 CCNB3
Column: fphys-09-01270.nxml--Target_gene_symbol
Caption: Table **3**  Primers used for qRT-PCRDnmt3a1Dnmt3aCDKN1ACDKN1BCCNB3CCND2CCNG2CDK9GADD45bPPAR-γC/EBP-αADIPOR1FABP4FASFTOLEPRLPLPRKAB2STAT3ATGLVLDLRGAPDH

Paper: PMC6176318
